Source: Rummagene, which extracts columns of genes from supplementary tables. Genes are given as human symbols even where the study used another organism, and not in the table's order.

Genes (58): ACP5, ASTN1, BCKDHA, CCDC34, CCPG1, CD68, COX4I1, CR1, CRELD2, DHX33, DIDO1, ERN1, EYS, FAT1, FSIP2, HLA-DRB1, HRH4, IL27, IQGAP3, ISOC2, KLK8, LEMD3, LRP1B, LRRC25, LRRK2, LYL1, MAPDA, MPDU1, NBEAL2, NOD2, NSFL1C, NUP153, OTOP1, PDCD11, PPP4R2, PRDM15, PRIMPOL, PRKACB, RBBP6, RBL2, RNH1, ROS1, SALL4, SCAF1, SLC17A9, SLC25A25, SMPD3, SOS2, SOWAHB, STAB2, SUV39H1, TCF20, TRIP4, TYK2, UGT3A1, ZIM2, ZNF185, ZNF678
Column: ppat.1011260.s009.docx-0-Gene
Caption: 30 segregating non-synonymous and frameshift indels variants in 24 genes as leprosy risk candidates (**S2 Table**)  Candidate single nucleotide variants (SNVs) and short Indels identified in the studied family by applying the custom filtering approaches shown in S1 Fig.(DOCX)  Click here for additional data file

Paper: PMC10079233
